Paper: PMC6345841
Gene lists read by software from the paper's tables and supplementary files (Rummagene). Names were converted to human gene symbols, whatever the organism studied; row order is not kept.

Column: 41598_2018_37071_MOESM2_ESM.xls-Gene_Table-Unnamed_3; 41598_2018_37071_MOESM2_ESM.xls-Ct-Unnamed_1; 41598_2018_37071_MOESM2_ESM.xls-Ct-Unnamed_8; 41598_2018_37071_MOESM2_ESM.xls-Ct-Unnamed_15; 41598_2018_37071_MOESM2_ESM.xls-Ct-Unnamed_22; and 17 more
Caption: Dataset 1
Genes (89): CCR2, PLAT, TNF, ACTA2, TIMP1, PDGFA, MMP2, RPLP0, SERPINH1, SP1, ACTB, AKT1, ITGB8, TGFB1, NFKB1, STAT1, ITGB3, SMAD3, MMP9, TGFBR1, TIMP3, PLG, COL3A1, ITGA3, SERPINE1, SMAD7, SMAD6, PDGFB, CCL2, INHBE, CAV1, ITGA2, BCL2, LOX, IL13, TIMP2, TGFBR2, VEGFA, ENG, CCN2, JUN, HGF, TIMP4, SERPINA1, ITGAV, MMP8, IL4, FASLG, DCN, HPRT1, GREM1, ILK, AGT, GAPDH, IL5, PLAU, EDN1, ITGA1, ITGB1, IL10, IL1B, CCL11, ITGB6, SMAD4, TGFB2, LTBP1, MMP3, IFNG, CXCR4, TGFB3, MMP1, B2M, MMP14, ITGB5, IL13RA2, THBS1, CEBPB, STAT6, TGIF1, MMP13, COL1A2, SMAD2, SNAI1, IL1A, MYC, CCL3, THBS2, BMP7, EGF

Column: 41598_2018_37071_MOESM2_ESM.xls-p_value-Unnamed_0
Caption: Dataset 1
Genes (62): MMP14, SNAI1, COL3A1, SMAD7, DCN, ITGAV, SERPINE1, ITGA1, ITGB8, TGIF1, CCN2, PLAT, MMP1, NFKB1, SP1, STAT1, THBS2, VEGFA, STAT6, JUN, ITGA3, PDGFA, ITGB3, IL1B, THBS1, GREM1, IL1A, EGF, TIMP1, TGFBR2, TGFB1, LOX, SERPINH1, PLAU, CAV1, ITGA2, SERPINA1, TGFBR1, LTBP1, BCL2, MMP9, EDN1, ILK, SMAD4, ITGB1, ACTA2, IL13RA2, MYC, TGFB2, TGFB3, SMAD6, ITGB5, PDGFB, AKT1, CEBPB, MMP2, SMAD2, ENG, TIMP2, TIMP3, CCL2, COL1A2
